Paper: PMC4345166
Source: Rummagene, which extracts columns of genes from supplementary tables. Genes are given as human symbols even where the study used another organism, and not in the table's order.

Column: v1.xml-Table_1-Candidate_genes
Genes (7): CNTNAP2, COL27A1, HDC, IMMP2L, NLGN4X, SLC6A3, SLITRK1
